Paper: PMC4116431
Gene lists read by software from the paper's tables and supplementary files (Rummagene). Names were converted to human gene symbols, whatever the organism studied; row order is not kept.

Column: v1.xml-Table_2-Genes_up-regulated_in_OB_LN_category
Genes (36): ALAS2, ANGPT1, ANOS1, AQP9, CA1, CCND2, CD247, CD3D, CILP, CSF3R, CT45A5, ENPP2, EPB42, F5, HBD, HBG1, HBG2, HBM, HERC5, IKZF3, LTB, MMP21, MT1H, NFE2, NR3C2, NTNG1, PAMR1, PCDHA12, PIBF1, PRAMEF18, PRH1, RIOK3, RXRG, S100A8, S100A9, SULT2B1

Column: v1.xml-Table_2-Unnamed_4
Genes (31): ADAMTSL1, AGTR1, BDKRB1, BRDT, C1QTNF6, CPXM1, CTHRC1, CXCL12, FOXR2, GABRG1, GALNT15, HMGCLL1, IL13RA2, LHX2, MAGED4B, MFAP2, MICAL2, MMP21, MYADM, NCAM2, NID2, PHLDB2, PIPOX, PTHLH, RCAN2, ROR2, SALL1, SERPINF1, SLN, TNNT3, ZMYND11

Column: v1.xml-Table_3-Symbol
Genes (26): ALAS2, ANOS1, AQP9, C1QTNF6, CA1, CCL17, CD247, CDC25C, CPXM1, CXCL12, F5, HBG1, HBG2, HBM, IL13RA2, LTB, MFAP2, MT1E, MT1H, NFE2, NID2, RCAN2, ROR2, S100A8, S100A9, SERPINF1

Column: v1.xml-Table_4-Genes_positively_correlated_with_BMI
Genes (38): ADAM10, ADGRV1, ANKRD42, ARHGAP8, BMF, CA1, ENHO, EPS15L1, FFAR2, FSCN2, G6PC1, HBG2, HBM, IGLL1, ISG20L2, LTB, NAIP, NID2, PASK, PBOV1, PCDHGB7, PI15, PLEKHG2, RAD51AP2, RPUSD2, S100A8, S100A9, SELL, SLC71A2, SNAI2, STEAP1, TNFSF12-TNFSF13, TNFSF15, U2AF1, WHAMM, YY1, ZFP64, ZNF212
